Paper: PMC10989462
Gene lists read by software from the paper's tables and supplementary files (Rummagene). Names were converted to human gene symbols, whatever the organism studied; row order is not kept.

Column: crc-23-0548.nxml-TABLE_1-Marker
Genes (11): BGN, CD68, CD8A, COL11A1, COMP, CS, CTSB, DCN, FAP, FN1, VCAN
